Paper: PMC11699741
Gene lists read by software from the paper's tables and supplementary files (Rummagene). Names were converted to human gene symbols, whatever the organism studied; row order is not kept.

Column: mmc2.docx-0-Table_S1_Sequences_of_primers_used_for_qRT-PCR
Genes (9): JUN, IL6, CD274, IRF1, CD80, CCL2, HPRT1, CXCR4, HSPA1B
